Paper: PMC6480353
Gene lists read by software from the paper's tables and supplementary files (Rummagene). Names were converted to human gene symbols, whatever the organism studied; row order is not kept.

Column: v1.xml-Table_2-Gene
Genes (5): C9orf72 GRN MAPT PSEN1 TREM2
